Paper: PMC12212154
Source: Rummagene, which extracts columns of genes from supplementary tables. Genes are given as human symbols even where the study used another organism, and not in the table's order.

Column: mmc1.xlsx-GenesProteins-Darling
Genes (56): GCG, TLR4, RYR3, GLUL, PM20D1, MARK4, TPPP, CDK5R1, CDK5, TMED9, APP, ACHE, MAPT, PLK2, DCTN5, DPP4, BDNF, IAPP, MMP14, MTOR, CAPN1, CLU, HTT, BIN1, FOXO3, IDE, CRP, APOE, AKT1, DST, HCN2, BCHE, MMP9, LPAR1, CAV1, LCN2, PHF6, RPS6KB1, CNDP2, PSEN1, TRPV1, REN, ATG16L2, CBS, DYRK1A, SORCS1, LPAR6, POMC, CDKN1B, SYK, CPS1, CAST, PICALM, INS, ADIPOQ, GLP1R
